Paper: PMC2815342
Gene lists read by software from the paper's tables and supplementary files (Rummagene). Names were converted to human gene symbols, whatever the organism studied; row order is not kept.

Column: v1.xml-Table_1-Gene_symbol
Genes (53): PXK, GAK, SPP1, ORM1, ALB, FLG, PTGDS, ZNF653, AMBP, SERPINA1, CSTB, COL17A1, FGA, SERPINC1, APOA1, COL8A2, CD99, FGB, COL1A2, COL18A1, PIGR, HBD, TTR, PSORS1C2, COL15A1, COL19A1, HBB, CLU, COL1A1, A1BG, HSPG2, COL9A3, COL2A1, PGRMC1, GSN, PGLYRP1, PPFIBP2, CDH1, JOSD1, COL22A1, VGF, SECTM1, UMOD, AHSG, PCSK1N, COL3A1, INS, MFAP5, IGF2, FXYD2, CFB, ZCCHC3, B2M
